Gene lists read by software from the paper's tables and supplementary files (Rummagene). Names were converted to human gene symbols, whatever the organism studied; row order is not kept.

Genes (6): CADM1, SDCBP, ST7, RECK, MMP11, ST14
Column: 18-0081.nxml--ST
Caption: STs during the study period: ST1, ST2, ST3, ST7, ST14, ST15, ST17, and ST31 (**Table 1**)  Mycoplasma pneumoniae STs and allelic profile of each ST with corresponding P1 type, South Korea, 2000–2016*ppaST1ST2ST3ST7ST14ST15ST17ST31†

Paper: PMC6056092
